Paper: PMC3855054
Source: Rummagene, which extracts columns of genes from supplementary tables. Genes are given as human symbols even where the study used another organism, and not in the table's order.

Column: pone.0080830.s003.docx-0-Peotein_Namne
Caption: lipid catabolic process (p=0.011). The significant cellular components and molecular function are listed in **Table S3**  The significant cellular components with related proteins and p-values for under-represented markers. (DOCX)  Click here for additional data file
Genes (10): LAMP2, EGF, GNS, TYRP1, DPP4, CD44, FN1, BST1, CD59, ASAH1

Column: pone.0080830.s002.docx-0-PROTEIN_ID_underrepresented
Caption: were upregulated (overrepresented) in higher disease stages and 31 proteins were downregulated, or under-represented (**Table S2**)  The most important over-represented and under-represented markers responsible for the clustering obtained from in-gel digestion proteomes. (DOCX)  Click here for additional data file
Genes (18): VASN, EGF, DPP4, ASAH1, CD44, VMO1, BTD, DEFB1, LAIR1, AMY2B, ATRN, S100A6, FN1, BST1, TYRP1, GNS, LAMP2, CD59

Column: pone.0080830.s001.docx-0-Ensembl_Gene
Caption: thus were identified to be the most important markers responsible for the observed clustering (**Table S1**)  The most important 18 markers responsible for the clustering obtained from in-solution digestion proteomes. (DOCX)  Click here for additional data file
Genes (16): CP, B2M, AZGP1, APOD, APOA1, AFM, GC, AHSG, C3, PLG, A1BG, LRG1, SERPINC1, AMBP, HPX, RBP4

Column: pone.0080830.s005.docx-0-Protein_Name
Caption: showed two major pathways, “Extra Cellular Membrane (ECM)-receptor interaction pathway” (p=0.02) and “lysosome” (p=0.0003) (**Table S5**)  The significant pathways enriched against KEGG database with related proteins and p-values for under-represented markers. (DOCX)  Click here for additional data file
Genes (6): CD44, FN1, LAMP2, TYRP1, ASAH1, GNS
